Paper: PMC5034883
Source: Rummagene, which extracts columns of genes from supplementary tables. Genes are given as human symbols even where the study used another organism, and not in the table's order.

Column: bbi-10-2016-167.nxml--B_CARNOSUS
Caption: be identified, whereas in all other species, the presence of optimal codons was noticed (**Table 5**)  Identified putative optimal codons in the mitogenomes of chosen speciesGATGACGAGAAGCCTTCCTACTAT–
Genes (7): ITGA2B CGA TAT GGT1 DOCK11 AGT UGT8

Column: bbi-10-2016-167.nxml--D_PULEX
Caption: be identified, whereas in all other species, the presence of optimal codons was noticed (**Table 5**)  Identified putative optimal codons in the mitogenomes of chosen speciesGATGACGAGAAGCCTTCCTACTAT–
Genes (6): GLYAT TAT GLS MPG FLVCR2 SFXN1
